Paper: PMC5025555 (part 2 of 25)
Source: Rummagene, which extracts columns of genes from supplementary tables. Genes are given as human symbols even where the study used another organism, and not in the table's order.

Column: 12864_2016_3077_MOESM2_ESM.xlsx-Sheet_S5-Unnamed_7
Genes (462): ABRA, ABT1, ADAM8, ADD1, ADNP2, AEBP1, AFF4, AHRR, AKNA, AKT1, ALX1, ARHGEF2, ARID3A, ARID3B, ARID5A, ARID5B, ARNT, ATF1, ATF3, ATF4, ATF7IP, ATG7, BACH1, BATF3, BAZ2A, BCL10, BCL3, BCL6, BCLAF1, BCOR, BHLHE40, BMPR1A, BNC2, BRD3, BTAF1, BTG2, CAMK1D, CAVIN1, CBX5, CCND1, CCND3, CD34, CDK5, CDK9, CDKN2A, CDX1, CDYL, CEBPB, CEBPD, CEP162, CERS4, CERS5, CFLAR, CHD4, CITED2, CLOCK, CLU, CNOT7, CREB3, CREB3L1, CREB3L2, CREB5, CREBBP, CREM, CRY1, CRY2, CSRNP1, CTCF, CTDP1, CUX1, DAP, DBP, DBX1, DDR2, DDX3X, DLX1, DLX2, DOT1L, DYRK2, E2F3, EBF3, EDA2R, EEF1A1, EGLN1, EGR1, EGR3, ELF1, ELF2, ELF3, ELF4, ELK3, ELK4, ELOA, EN1, ENC1, ENO1, ENPP2, EP300, ERCC2, ERCC4, ESR2, ESRRA, ETS2, ETV4, ETV6, FBXW7, FLNA, FOS, FOSB, FOSL1, FOSL2, FOXC1, FOXC2, FOXD2, FOXD3, FOXF1, FOXF2, FOXJ2, FOXJ3, FOXK1, FOXK2, FOXL1, FOXO3, FOXP1, FOXP2, FOXS1, FZD4, GABPB1, GAS6, GAS7, GATA2, GATA6, GLI2, GLI3, GLIS2, GLIS3, GPBP1, GPX3, GREM1, GTF2A1, GTF2H1, GTF2H5, GTF2IRD1, GTF3C1, HAND2, HCFC1, HDAC7, HES1, HES4, HIC1, HIPK2, HIVEP1, HIVEP2, HLX, HMGA2, HMGB1, HMGB2, HMOX1, HNRNPD, HNRNPK, HOXA2, HOXB1, HOXB2, HOXB4, HOXB7, HSF1, HTT, ID1, ID2, ID3, IFI16, IKBKB, IL1B, IL6, IRF1, IRX3, IRX5, ISL1, IVNS1ABP, JMY, JUN, JUNB, JUND, JUP, KAT2B, KAT5, KAT6A, KAT6B, KDM5B, KIRREL1, KLF10, KLF12, KLF13, KLF14, KLF15, KLF16, KLF2, KLF4, KLF6, KLF7, KLF9, LCOR, LDB1, LIF, LMO4, MAFB, MAFF, MAFG, MAFK, MAP3K13, MAPK10, MAPK11, MAPK3, MAX, MAZ, MDFIC, MECOM, MECP2, MED24, MEF2C, MEF2D, MEIS1, MEIS2, MESP2, MET, MGA, MID1, MMP14, MNT, MORF4L2, MRPL36, MSRB2, MTDH, MXI1, MYC, MYNN, NAB1, NAB2, NACC2, NCOR1, NFATC1, NFATC4, NFE2L1, NFIA, NFIB, NFIC, NFIL3, NFIX, NFKB1, NFKB2, NFKBIA, NFKBID, NFKBIE, NFKBIZ, NGF, NOCT, NOD1, NOD2, NPAS2, NR1D1, NR2C1, NR2F6, NR3C1, NR4A2, NR4A3, NR6A1, ORAI1, ORC6, PARD6A, PATZ1, PAX6, PCGF2, PDLIM1, PER1, PER2, PHC2, PHF20, PIM1, PITX1, PITX2, PKD1, PKNOX1, PKNOX2, PLPP3, POGZ, POU3F2, PPARA, PPARD, PPP1R13L, PRCC, PRDM1, PRKAA1, PRKCA, PRKCD, PRKCH, PRMT2, PRRX1, PRRX2, PSMA7, PTCH1, PTEN, PTGIS, PTTG1, PTTG1IP, RAB23, RARA, RARG, RASSF1, RB1CC1, RBPJ, RCOR1, RCOR2, REL, RELB, RERE, RFX1, RFX8, RNF19A, RNF31, RORA, RREB1, RXRA, SALL1, SF1, SGK1, SIAH1, SIK1, SIM1, SIN3A, SIX2, SIX3, SIX5, SKOR1, SMAD2, SMAD3, SMAD6, SMAD7, SNAI2, SNAPC1, SOX12, SOX17, SOX4, SOX6, SOX9, SP100, SP2, SP3, SP4, SPEN, SRCAP, SREBF1, SRF, STAT1, STAT4, STAT6, STK4, SUB1, SUPT3H, SUPT4H1, TACC1, TAF12, TAF1C, TAF6L, TBK1, TBL1X, TBPL2, TBX15, TBX18, TBX2, TCEA2, TCF21, TCF25, TCF4, TCF7L2, TEAD1, TEAD4, TEF, TFAM, TFAP2A, TFB1M, TGFB1, TGIF1, THBS1, TICAM1, TLR9, TNFAIP3, TNFRSF11A, TNFSF18, TRADD, TRAF1, TRAF2, TRAF3, TRERF1, TRIB1, TRIB2, TRIM22, TRIM25, TRIM31, TRIM38, TRIM62, TRIM8, TRRAP, TSC22D2, TSC22D3, TSC22D4, TSHZ3, TUT4, TWIST1, TWIST2, UBC, UBE2V1, UBTF, USF2, VEGFA, VEZF1, WNT2, WNT5A, WT1, YAP1, YBX1, YEATS4, YWHAZ, YY1, ZBTB1, ZBTB17, ZBTB20, ZBTB35, ZBTB38, ZBTB4, ZC3H12A, ZEB1, ZEB2, ZFHX3, ZFHX4, ZFP36L1, ZFP36L2, ZFPM1, ZFPM2, ZHX1, ZHX2, ZHX3, ZKSCAN5, ZMYND8, ZNF140, ZNF146, ZNF213, ZNF217, ZNF24, ZNF274, ZNF281, ZNF292, ZNF354C, ZNF384, ZNF396, ZNF423, ZNF436, ZNF438, ZNF496, ZNF518B, ZNF521, ZNF641, ZNF668

Column: 12864_2016_3077_MOESM2_ESM.xlsx-Sheet_S5-Unnamed_8
Genes (652): AATF, ABRA, ABT1, ACOD1, ADAM8, ADD1, ADNP, ADNP2, AFF1, AFF4, AHR, AIM2, AKNA, ALX1, ANKRD42, ANXA3, APBB1, APBB2, APEX1, ARHGEF2, ARID3A, ARID5B, ARNT2, ASH1L, ASPSCR1, ATF1, ATF4, ATF5, ATF6, ATF7IP, ATG7, ATOH8, BACH1, BARHL1, BATF3, BAZ1B, BAZ2A, BBX, BCL10, BCL3, BCL6, BCLAF1, BCOR, BHLHE40, BHLHE41, BMPR1A, BNC2, BPTF, BRD3, BTAF1, BTG2, CAMK1D, CAMTA2, CASK, CASZ1, CBFB, CBX5, CC2D1B, CCDC89, CCND1, CCND2, CCND3, CD19, CD36, CDC5L, CDCA4, CDCA7, CDCA7L, CDK5, CDK9, CDX1, CDYL, CEBPB, CEBPD, CEP162, CFLAR, CHD4, CIRSR, CITED2, CLOCK, CLU, CMIP, CNOT7, CNOT8, CREB1, CREB3, CREB3L1, CREB3L2, CREB5, CREBBP, CREBRF, CREM, CRY1, CRY2, CSRNP1, CTBP1, CTCF, CTDP1, CTNND1, CUX1, CYLD, DAP, DBP, DBX1, DDX3X, DEAF1, DIDO1, DLX1, DLX2, DMRT1, DMRT2, DMRTA1, DMRTA2, DYRK2, E2F3, E2F5, E2F6, EBF1, EBF2, EBF3, EEF1A1, EGR1, EGR3, EHF, ELF1, ELF2, ELK3, ELK4, ELOA, EN1, ENC1, ENO1, EOMES, EP300, EPAS1, ERCC4, ESR1, ESR2, ESRRB, ETS1, ETS2, ETV2, ETV3, ETV4, ETV6, EZH2, FER, FLNA, FOS, FOSB, FOSL2, FOXA2, FOXC1, FOXC2, FOXD1, FOXD2, FOXD3, FOXF1, FOXJ2, FOXJ3, FOXK2, FOXN2, FOXN3, FOXO1, FOXO3, FOXO4, FOXO6, FOXP1, FOXP4, FZD1, FZD4, GABPB1, GATA2, GATA4, GATA6, GATAD2A, GBX2, GFI1B, GLI1, GLI2, GLI3, GLIS2, GLIS3, GPBP1, GREM1, GRHL2, GSK3B, GTF2A1, GTF2B, GTF2E2, GTF2H1, GTF2H5, GTF2IRD1, HAND2, HBP1, HCFC1, HDAC5, HDAC7, HES1, HES4, HEY1, HHEX, HIC1, HIPK1, HIPK2, HIVEP1, HIVEP2, HIVEP3, HMBOX1, HMG20A, HMGA1, HMGA2, HMGB1, HMGB2, HMOX1, HNF4G, HNRNPD, HNRNPK, HOPX, HOXA1, HOXB2, HOXB4, HOXB7, HOXC13, HOXC9, HSF1, HSF4, HTT, ID1, ID2, ID3, IFI16, IKBKB, IL1B, IL33, IL6, IRAK2, IRAK3, IRF1, IRF2, IRF7, IRF9, IRX3, ISL2, IVNS1ABP, JAZF1, JMY, JUN, JUNB, JUND, JUP, KAT2B, KAT5, KAT6A, KAT6B, KAT8, KCTD1, KCTD15, KDM3A, KDM5B, KIF7, KIRREL1, KIT, KLF10, KLF11, KLF12, KLF13, KLF14, KLF15, KLF16, KLF2, KLF4, KLF5, KLF6, KLF7, KLF9, KRAS, LBX2, LCOR, LDB1, LIF, LITAF, LMO4, LMX1A, LMX1B, LRP8, LZTS1, MAD2L2, MAFF, MAFG, MAFK, MAMSTR, MAP3K10, MAP3K13, MAPK10, MAPK11, MAPK14, MAPK8, MAX, MAZ, MECOM, MED13, MED14, MED24, MEF2C, MEF2D, MEIS1, MEIS2, METTL21A, MGA, MID1, MIS18BP1, MITF, MLX, MMP14, MNT, MORF4L2, MRPL36, MRTFB, MSRB2, MSX1, MSX2, MTA2, MTDH, MXI1, MYB, MYC, MYNN, NAAA, NAB1, NACC2, NCOA1, NCOA6, NCOR1, NF1, NFAT5, NFATC1, NFATC2, NFATC3, NFATC4, NFE2L1, NFE2L3, NFIA, NFIB, NFIC, NFIL3, NFIX, NFKB1, NFKB2, NFKBIA, NFKBID, NFKBIE, NFKBIZ, NFX1, NFYA, NGF, NLK, NOCT, NOD2, NOTCH1, NOTCH2, NPAS2, NPM1, NR1D1, NR2C1, NR2C2, NR2F1, NR2F2, NR2F6, NR3C1, NR4A2, NR4A3, NR5A2, NR6A1, ORAI1, OSR1, OTULIN, PATZ1, PAX6, PAX8, PBX3, PCBD1, PDGFC, PDLIM1, PER1, PER2, PFDN1, PHC2, PHF1, PHF20, PHTF1, PHTF2, PIAS1, PIM1, PITX1, PKD2, PKNOX1, PKNOX2, PLAG1, PLAGL1, PLPP3, PMF1, POGZ, POU5F1B, POU5F2, POU6F1, PPARA, PPARD, PPARG, PPARGC1B, PPP1R13L, PRCC, PRDM1, PRDM5, PRKAA1, PRKCA, PRKCE, PRKD2, PRMT2, PRNP, PRRX1, PRRX2, PTCH1, PTGIS, PTHLH, PTTG1, PTTG1IP, RAB23, RARA, RARG, RASSF1, RB1, RBBP8, RBFOX2, RBPJ, RCAN1, RCOR1, RCOR2, REL, RELB, RELT, RERE, REST, RFX1, RFX3, RFX8, RGCC, RIPK1, RIPK2, RNF10, RORA, RPS6KA1, RPS6KA5, RREB1, RXRA, SALL1, SATB2, SCAND1, SCMH1, SDCBP, SF1, SGK1, SIAH1, SIGIRR, SIK1, SIN3A, SIRT1, SIX2, SIX4, SIX5, SKOR1, SLC2A4RG, SMAD2, SMAD4, SMAD5, SMAD6, SMAD7, SMARCA5, SNAI1, SNAI2, SOST, SOX12, SOX13, SOX17, SOX4, SOX9, SP100, SP3, SPEN, SPHK1, SRCAP, SREBF1, SREBF2, SRF, SRI, STAT3, STAT5B, STAT6, STK4, SUB1, SUMO1, SUPT3H, SUPT4H1, TAB1, TAB2, TACC1, TADA2A, TADA3, TAF12, TAF2, TAF4, TAF5L, TAF6L, TARDBP, TAX1BP1, TBPL1, TBX18, TBX2, TBX20, TBX4, TCEA1, TCEA2, TCF21, TCF25, TCF3, TCF4, TCF7L2, TCFL5, TEAD1, TEAD2, TEAD3, TEAD4, TEF, TFAM, TFAP2A, TFB1M, TFEB, TGFB1, TGIF1, THBS1, TLE1, TLE4, TLR4, TLR9, TNFAIP3, TNFSF11, TNFSF18, TNFSF4, TONSL, TP53BP1, TRAF1, TRAF2, TRAF3, TRAF5, TRERF1, TRIB1, TRIB2, TRIM13, TRIM22, TRIM25, TRIM31, TRIM32, TRIM38, TRIM62, TRIM8, TRPS1, TSC22D1, TSC22D2, TSC22D3, TSHZ1, TSHZ3, TTC8, TWIST1, TWIST2, UBC, UBE2I, UBE2V1, UBP1, UBTF, URI1, USF1, USF2, VEGFA, VEZF1, VSX2, WNT5A, WT1, WWP2, WWTR1, XBP1, XPC, XPO1, XRCC5, YAF2, YAP1, YBX1, YEATS4, YWHAZ, YY1, ZBED6, ZBTB1, ZBTB17, ZBTB20, ZBTB35, ZBTB38, ZC3H12A, ZEB1, ZEB2, ZFHX3, ZFP36L1, ZFP36L2, ZFP82, ZFPM1, ZFPM2, ZHX1, ZHX2, ZHX3, ZKSCAN3, ZKSCAN5, ZMYND8, ZNF146, ZNF18, ZNF2, ZNF217, ZNF219, ZNF225, ZNF267, ZNF274, ZNF292, ZNF322, ZNF345, ZNF367, ZNF396, ZNF398, ZNF423, ZNF438, ZNF446, ZNF496, ZNF518B, ZNF521, ZNF616, ZNF623, ZNF628, ZNF629, ZNF639, ZNF665, ZNF668, ZNF789, ZNF83, ZSCAN2, ZSCAN22, ZXDC

Column: 12864_2016_3077_MOESM2_ESM.xlsx-Sheet_S5-Unnamed_9
Genes (527): ABRA, ABT1, ADNP, ADNP2, AFF4, AKNA, ALK, ALX1, ALX3, ANXA3, APEX1, ARID3A, ARID5B, ARRB1, ASCC1, ASH1L, ATF1, ATF3, ATF7IP, ATOH7, BACH2, BARHL1, BATF3, BAZ1B, BAZ2A, BCL10, BCL3, BCL6, BCLAF1, BCOR, BHLHE40, BHLHE41, BMPR1A, BMX, BRD3, BRD7, BTAF1, BTG2, BTRC, CAMK1D, CAMK1G, CARD14, CASZ1, CBFB, CBX5, CCND1, CCND3, CD19, CD34, CD36, CD40, CDCA4, CDK5, CDK9, CDKN2A, CDYL, CEBPB, CEBPG, CERS2, CERS3, CERS5, CFAP20, CFLAR, CHD4, CITED2, CLOCK, CLU, CMIP, CMKLR1, CNOT7, CNOT8, CREB1, CREB3L1, CREB3L2, CREB3L4, CREB5, CREBBP, CREBRF, CREM, CRTC1, CRTC3, CRY1, CSRNP1, CTCF, CTDP1, CUX1, DAB2IP, DACH1, DBP, DBX1, DCSTAMP, DDIT3, DDX3X, DHX9, DLX2, DLX4, DMRTA2, DPF1, DRGX, DROSHA, DUSP26, DYNC2I1, DYRK2, E2F3, E2F5, E2F6, EBF3, EDEM2, EEF1A1, EGLN1, EGR1, EGR3, ELF2, ELF3, ELK4, ENC1, ENO1, EP300, EPAS1, ERCC4, ESRRA, ESRRB, ETHE1, ETV1, ETV2, ETV3, ETV6, EZH2, FEV, FOS, FOSB, FOSL2, FOXC1, FOXD1, FOXF1, FOXJ2, FOXK2, FOXO3, FOXP1, GABPB1, GATA2, GATA3, GATAD2A, GBX2, GLI1, GLI2, GLIS2, GPBP1L1, GRHL2, GTF2A1, GTF2B, GTF2H1, GTF2H5, GTF2I, GTF3C1, HAND1, HAND2, HCFC1, HDAC5, HDAC7, HDAC9, HES1, HES3, HES4, HES6, HEY1, HIC1, HIF3A, HIVEP1, HIVEP2, HLX, HMG20A, HMGA1, HMGB1, HMGB2, HMOX1, HMX1, HOXC11, HOXC4, HOXC9, HOXD10, HOXD3, HTT, ID1, ID2, ID3, IKBKB, INSM1, IRF7, IRX3, IRX5, ISL1, ISL2, JAZF1, JUN, JUNB, JUND, JUP, KAT2A, KAT2B, KAT5, KAT6A, KAT6B, KCTD15, KDM3A, KLF10, KLF11, KLF12, KLF13, KLF15, KLF3, KLF4, KLF5, KLF6, KLF7, KLF9, KRAS, LCOR, LDB1, LDB2, LEF1, LHX3, LIF, LMO4, LMX1B, LZTS1, MAFF, MAFG, MAFK, MAMSTR, MAPK11, MAPK9, MAVS, MAX, MAZ, MED13, MED24, MED27, MEF2D, MEIS1, MEIS2, MEIS3, METTL21A, MLLT10, MLX, MNT, MORF4L2, MRPL36, MRTFA, MSC, MSRB2, MSX2, MXI1, MYB, MYBL2, MYC, MYCN, MYNN, MYT1, MYT1L, NAB1, NCOA6, NFAM1, NFATC4, NFE2L1, NFIA, NFIB, NFIC, NFIL3, NFIX, NFKB1, NFKB2, NFKBIA, NFKBID, NFYA, NKX6-1, NKX6-3, NOD1, NPAS4, NR1D1, NR1D2, NR1H2, NR2F1, NR2F2, NR2F6, NR3C2, NR4A1, NR4A2, NR4A3, NR6A1, NTRK1, OCA2, ONECUT2, ORAI1, ORC6, OSR1, PARD6A, PARP1, PARP10, PATZ1, PAX2, PAX3, PAX5, PBX3, PCBD1, PEG3, PER1, PHF20, PHOX2A, PHOX2B, PHTF1, PHTF2, PIAS1, PITX1, PITX2, PKD1, PKHD1, PKNOX1, PLAGL2, POGZ, POLR1G, POLR2C, POLR2E, POU3F1, PPARA, PPARD, PPARGC1A, PPARGC1B, PPP1R13L, PRCC, PRDM1, PRDM5, PRKAA1, PRKCA, PRKCE, PRKD2, PRMT2, PRNP, PROX1, PSMA6, PSMA7, PTCH1, PTGIS, RAD23B, RARA, RBFOX2, RBL1, RBM14, RBPJ, RCOR1, RCOR2, REL, RELA, RELB, RELN, RERE, RFX3, RIPK1, RIPK2, RNF19A, RORA, RUNX1T1, RUNX3, RXRA, RXRB, SATB2, SCAND3, SCMH1, SCRT1, SEBOX, SETD6, SF1, SHH, SHOX2, SIAH1, SIK1, SIN3A, SIRT1, SIX3, SIX5, SKOR1, SLC2A4RG, SMAD2, SMAD4, SMAD6, SMAD7, SMAD9, SNAI1, SNAI2, SNAPC2, SND1, SOX12, SOX2, SOX4, SOX9, SP1, SP110, SP3, SRCAP, SREBF1, SREBF2, SRF, SRI, STK4, SUB1, TACC1, TACC3, TADA2B, TAF4, TAF6L, TBK1, TBL1X, TBPL1, TBPL2, TBX18, TBX19, TBX2, TBX20, TBX3, TBX4, TCEA2, TCEAL1, TCF20, TCF25, TCF3, TCF4, TCF7L2, TCFL5, TEAD1, TEAD3, TEF, TFAP2B, TFAP2D, TFAP4, TFB1M, TFDP1, TFEB, TGFBR3, TGIF2, TLE1, TLE4, TLR9, TMEM229A, TRAF1, TRAF3, TRAF5, TRERF1, TRIB1, TRIB2, TRIM25, TRIM27, TRIM29, TRIM32, TRIM62, TRIM8, TRPS1, TSC22D2, TSHZ1, TSHZ2, TTC8, TULP4, TWIST1, UBC, UBE2I, UBE2V1, UBTF, URI1, USF2, VEGFA, VEZF1, WFS1, WWP2, XBP1, XRCC5, XRCC6, YBX1, YEATS4, YWHAZ, YY1, ZBED6, ZBTB1, ZBTB35, ZBTB4, ZC3H12A, ZEB1, ZEB2, ZFAT, ZFHX3, ZFHX4, ZFP36L2, ZFPM1, ZFPM2, ZHX1, ZHX2, ZHX3, ZIC3, ZKSCAN5, ZMYM2, ZMYND8, ZNF12, ZNF148, ZNF202, ZNF217, ZNF219, ZNF225, ZNF274, ZNF292, ZNF302, ZNF311, ZNF367, ZNF397, ZNF398, ZNF423, ZNF436, ZNF496, ZNF518B, ZNF580, ZNF616, ZNF628, ZNF668, ZNF696, ZNF750, ZNF770, ZNF789, ZSCAN2, ZSCAN22, ZXDC

Column: 12864_2016_3077_MOESM2_ESM.xlsx-Sheet_S5-Unnamed_10
Genes (604): ABRA, ABT1, ADAM8, ADNP, ADNP2, AEBP1, AFF1, AFF4, AHR, AHRR, AKNA, ANXA3, APBB2, AR, ARHGEF2, ARID3A, ARID5A, ARID5B, ATF1, ATF3, ATF4, ATF7IP, ATG7, ATMIN, ATOH8, BACH1, BACH2, BATF3, BAZ2A, BBS10, BCL10, BCL2L1, BCL3, BCL6, BCLAF1, BCOR, BHLHE40, BHLHE41, BMP7, BMPR1A, BNC2, BTAF1, BTG2, CACTIN, CAMK1D, CAMK1G, CAMTA2, CAT, CAVIN1, CBX5, CCND1, CCND3, CCNH, CD34, CD36, CDCA4, CDK5, CEBPB, CEBPD, CERS5, CFLAR, CITED2, CLOCK, CLU, CMIP, CMKLR1, CNOT7, COMMD6, CREB3, CREB3L1, CREB3L2, CREB3L4, CREB5, CREBBP, CREBRF, CREM, CRTC3, CRY1, CRY2, CSRNP1, CSRNP3, CTBP1, CTCF, CTDP1, CUX1, CYLD, CYTL1, DAB2IP, DACH1, DACT1, DAP, DBP, DBX1, DCSTAMP, DDR2, DDX3X, DEAF1, DEDD2, DHX9, DLX2, DMRT1, DOT1L, DYRK2, E2F2, E2F3, E2F5, EDA2R, EDEM2, EEF1A1, EGLN1, EGR1, EGR3, ELF1, ELF2, ELK3, ELK4, ELOB, EN1, ENO1, ENPP2, EP300, EPAS1, ERCC4, ESRRA, ETS1, ETS2, ETV1, ETV4, ETV6, FBXW7, FER, FLNA, FOS, FOSB, FOSL1, FOSL2, FOXD1, FOXF1, FOXF2, FOXJ2, FOXK1, FOXK2, FOXL1, FOXO3, FOXP1, FOXP2, FOXP4, FZD1, GATA2, GATA6, GBX2, GFI1B, GLI2, GLI3, GLI4, GLIS2, GLIS3, GPBP1L1, GREM1, GRHL3, GSK3B, GTF2A1, GTF2B, GTF2H1, GTF2H5, GTF2IRD1, HCFC1, HDAC2, HDAC7, HDAC9, HES1, HES4, HEY1, HEYL, HIC1, HIVEP1, HIVEP2, HIVEP3, HLF, HLX, HMG20A, HMGA2, HMGB1, HMGB2, HMOX1, HNRNPD, HNRNPK, HOXA1, HOXA11, HOXA7, HOXB1, HOXB2, HOXC11, HOXC13, HOXC9, HOXD10, HRAS, HSF1, HTATSF1, HTT, ID1, ID2, ID3, IKBKB, IL1B, IL6, IRAG1, IRF1, IRX2, IRX5, IRX6, ISL1, ISL2, IVNS1ABP, IWS1, JAZF1, JUN, JUNB, JUND, KAT2B, KAT5, KAT6A, KAT6B, KAT8, KCTD1, KDM3A, KDM5B, KIRREL1, KIT, KLF10, KLF11, KLF12, KLF13, KLF14, KLF16, KLF2, KLF3, KLF4, KLF5, KLF6, KLF7, KLF9, KRAS, LCOR, LDB1, LDB2, LHX1, LHX9, LMX1B, LZTFL1, LZTR1, LZTS1, MACROH2A1, MAF, MAFB, MAFF, MAFK, MALT1, MAMSTR, MAPK1, MAPK10, MAPK11, MAPK14, MAPK3, MAVS, MAX, MAZ, MECP2, MEF2D, MEIS1, MEIS2, MESP2, MET, METTL21A, MGA, MID1, MITF, MKX, MLX, MMP14, MNT, MRPL36, MRTFA, MSRB2, MSX1, MSX2, MTDH, MTF2, MYB, MYC, MYNN, MZF1, NAA15, NAB1, NCOA6, NCOR1, NEUROG2, NFAT5, NFATC2, NFATC3, NFATC4, NFE2L1, NFE2L3, NFIA, NFIB, NFIC, NFIL3, NFIX, NFKB1, NFKB2, NFKBIA, NFKBID, NFKBIZ, NFX1, NFYA, NFYC, NGF, NLK, NLRC5, NOCT, NOD1, NOTCH2, NPAS2, NR1D1, NR2C1, NR2F1, NR2F2, NR2F6, NR3C1, NR4A1, NR4A2, NR4A3, NR5A2, NR6A1, ORAI1, OSR1, PAX6, PAX8, PBX1, PBX2, PBX3, PBX4, PCGF2, PDGFC, PELI1, PER1, PER2, PFDN1, PHC2, PHF20, PHF8, PHOX2A, PHTF2, PIAS1, PIM1, PITX1, PITX3, PKD1, PKD2, PKNOX1, PLPP3, PMF1, POLR1G, POU3F2, PPARA, PPARD, PPP1R13L, PRCC, PRDM1, PRDM2, PRKAA1, PRKCA, PRKCD, PRKCE, PRKCH, PRKCQ, PRMT2, PRNP, PRRX1, PRRX2, PSMD9, PTCH1, PTGIS, PTHLH, PTTG1, PTTG1IP, RAB23, RARA, RARG, RB1, RB1CC1, RBBP8, RBFOX2, RBPJ, RCOR1, RCOR2, REL, RELB, RERE, REST, RFX3, RFX8, RGCC, RIPK1, RIPK2, RLIM, RNF4, RORA, RREB1, RUNX1T1, SALL1, SCGB3A1, SCP2, SDCBP, SGK1, SIAH1, SIK1, SIM1, SIN3A, SIRT1, SIX5, SKOR1, SMAD2, SMAD3, SMAD4, SMAD6, SMAD7, SMARCB1, SNAI1, SNAI2, SNAPC1, SNAPC2, SOST, SOX11, SOX12, SOX15, SOX4, SOX7, SOX9, SP1, SP2, SP3, SP4, SPEN, SPOP, SREBF1, SRF, STAT1, STAT4, STAT5A, STAT6, STK4, STON1, SUB1, SUFU, SUPT3H, SUPT4H1, TAB2, TACC1, TAF12, TAX1BP1, TBK1, TBL1X, TBPL2, TBX15, TBX18, TBX2, TBX3, TBX4, TBX5, TCEA2, TCF12, TCF20, TCF25, TCF4, TCF7L1, TCF7L2, TEAD1, TEAD2, TEAD3, TEAD4, TEF, TFAM, TFAP2A, TFAP2C, TFAP4, TFB1M, TFCP2, TFCP2L1, TFE3, TFEB, TGFB1, TGFBR3, TGIF1, TGIF2, THBS1, TICAM1, TLE1, TLE4, TLR4, TLR9, TNFAIP3, TNFRSF10A, TNFSF18, TNFSF4, TRAF1, TRAF2, TRAF3, TRAF5, TRAF6, TRERF1, TRIB1, TRIB2, TRIM25, TRIM27, TRIM32, TRIM34, TRIM37, TRIM52, TRIM62, TRIM8, TRRAP, TSC22D2, TSC22D3, TSC22D4, TSHZ1, TSHZ3, TTC8, TULP4, TWIST1, TWIST2, TXN, UBC, UBE2N, UBE2V1, UBP1, UBTF, USF2, VDR, VEGFA, VEZF1, WNT10B, WNT16, WNT5A, WWP2, WWTR1, XPC, XRCC5, YAF2, YAP1, YBX1, YEATS4, YWHAZ, YY1, ZBTB1, ZBTB17, ZBTB20, ZBTB35, ZBTB38, ZBTB4, ZC3H12A, ZEB2, ZFHX3, ZFHX4, ZFP36L1, ZFP36L2, ZFP42, ZFPM1, ZHX2, ZKSCAN3, ZKSCAN4, ZMYND8, ZNF146, ZNF217, ZNF224, ZNF225, ZNF24, ZNF263, ZNF267, ZNF274, ZNF311, ZNF354C, ZNF367, ZNF384, ZNF396, ZNF398, ZNF436, ZNF438, ZNF496, ZNF518B, ZNF521, ZNF622, ZNF628, ZNF639, ZNF665, ZNF668, ZNF696, ZNF7, ZNF75D, ZNF789, ZNF808, ZNF83, ZRANB2, ZXDC

Column: 12864_2016_3077_MOESM2_ESM.xlsx-Sheet_S5-Unnamed_11
Genes (443): ABT1, ADAM8, ADNP, AEBP1, AHR, AHRR, AIP, ALX4, ANKRD30A, APEX1, ARID3A, ARID5A, ARID5B, ARRB1, ASCL1, ASCL2, ATF1, ATOH8, BACH2, BARX1, BAZ2A, BCL11B, BCL3, BCL6, BCOR, BHLHA9, BHLHE40, BHLHE41, BMP7, BRD3, BRD7, BRF2, BTG2, CAMK1D, CARD11, CASZ1, CBFA2T3, CCND1, CCND2, CCND3, CDCA4, CDK3, CDK5, CDK9, CDX1, CDX2, CEBPA, CEBPB, CEBPG, CERS4, CFLAR, CHD4, COMMD7, CREB3L1, CREBBP, CREM, CSRNP1, CUX1, DACT2, DBP, DDX3X, DEAF1, DEDD2, DGKQ, DLX2, DLX3, DLX4, DPF1, DYNC2I1, E2F1, E2F3, EBF2, EBF3, EDEM2, EGR1, EGR3, ELF2, ELOB, EMX1, EN1, EN2, ENO1, EPAS1, ESRRA, ETS2, ETV3, ETV4, FLNA, FOS, FOSB, FOSL2, FOXA2, FOXC1, FOXD1, FOXE3, FOXF1, FOXF2, FOXJ3, FOXK1, FOXK2, FOXL2, FOXN2, FOXN4, FOXO1, FOXO3, FOXP1, FOXP4, FOXQ1, FOXS1, GAS6, GATA2, GATA3, GATA5, GATA6, GBX2, GFI1, GLI1, GLI2, GLI4, GLIS2, GSK3B, GTF2A1, GTF2H5, GTF2I, GTF2IRD1, GTF3A, HDAC11, HES1, HES2, HES3, HES4, HES6, HHEX, HIC1, HIF3A, HIVEP2, HLF, HMG20A, HMGA1, HMGA2, HMX1, HMX2, HMX3, HNF1B, HNF4A, HNRNPD, HOXA11, HOXA2, HOXA3, HOXA9, HOXB13, HOXB7, HOXC10, HOXC13, HOXC4, HOXD1, HOXD10, HR, ID2, IGHMBP2, IKBKB, INSM1, IRF4, IRF5, IRF7, IRF8, IRX3, IRX4, IRX5, ISL2, IWS1, JUN, JUNB, JUND, JUP, KAT2A, KAT5, KCTD1, KCTD15, KDM5B, KIF7, KLF10, KLF11, KLF12, KLF13, KLF14, KLF15, KLF16, KLF4, KLF5, KLF6, LBX1, LHX1, LHX2, LHX3, LHX4, LHX5, LMO4, LMX1A, LMX1B, MAF, MAFA, MAFB, MAFF, MAFK, MAPK11, MAPK8, MAPK9, MAX, MAZ, MECOM, MED24, MEF2C, MEF2D, MEIS1, MEIS2, MEIS3, MEOX1, MLX, MNT, MNX1, MRPL36, MRTFB, MSX1, MSX2, MTA1, MTA3, MXI1, MYB, MYBL2, MYC, MYCN, MYT1, NAB2, NACC2, NEUROD2, NFATC1, NFATC2, NFATC3, NFATC4, NFE2L3, NFIA, NFIX, NFKB1, NFKB2, NFKBID, NFKBIZ, NFX1, NFYA, NKX1-1, NKX2-1, NKX2-2, NKX2-3, NKX2-8, NKX3-2, NKX6-2, NLK, NPAS1, NPAS4, NR1D2, NR1H2, NR2E1, NR2F1, NR2F2, NR2F6, NR3C1, NR3C2, NR4A2, NR4A3, NR5A1, NR6A1, NRF1, NTHL1, ONECUT2, ONECUT3, OSR1, OTX1, OVOL1, OVOL2, PARP10, PASD1, PATZ1, PAX2, PAX8, PDX1, PER1, PER2, PHB1, PHC2, PHF20, PHF8, PHOX2A, PIM1, PITX1, PKNOX1, POLR1G, POLR2E, POU2F2, POU3F2, POU3F3, POU4F1, POU4F3, POU6F1, PPARA, PPARGC1B, PRDM16, PRKCD, PRKCE, PRKCZ, PRKD2, PTCH1, RARG, RBCK1, RBPJL, RCOR1, RCOR2, RELT, RFX3, RIPK4, RORC, RPS3, RPTOR, RUNX3, RXRA, SALL1, SALL4, SATB2, SCARF1, SCGB3A1, SEBOX, SETD6, SHH, SIK1, SIM2, SIN3A, SIX1, SIX3, SIX4, SIX5, SKI, SKOR1, SLC2A4RG, SMAD3, SMAD6, SMAD7, SMARCA4, SNAI1, SNAI3, SNAPC2, SOHLH1, SOX1, SOX12, SOX14, SOX17, SOX2, SOX4, SOX8, SOX9, SP2, SP3, SP9, SPEN, SPIB, SREBF1, SREBF2, SRF, STAT6, SUPT3H, TACC1, TAF1B, TAF1C, TAF4, TBX2, TBX3, TBX4, TCEA2, TCF20, TCF25, TCF7, TCFL5, TEAD2, TEAD3, TEF, TFAP2A, TFAP2C, TFAP4, TFB1M, TGFB1, TGIF1, THBS1, TLE4, TLX2, TLX3, TRADD, TRAF2, TRAF3, TRIB1, TRIM62, TRIM8, TSC22D2, TXN, UBC, UBE2V1, UBTF, UNCX, URI1, USF2, VAX1, VEGFA, WDR11, WNT1, WNT3A, WNT5A, WT1, YAP1, YEATS4, YWHAZ, ZBTB16, ZBTB17, ZBTB35, ZC3H12A, ZFHX3, ZFP36L2, ZFP90, ZFPM1, ZHX2, ZHX3, ZIC1, ZIC2, ZIC5, ZMYND8, ZNF205, ZNF217, ZNF223, ZNF367, ZNF423, ZNF446, ZNF467, ZNF611, ZNF665, ZNF750, ZSCAN1, ZSCAN10

Column: 12864_2016_3077_MOESM2_ESM.xlsx-Sheet_S5-Unnamed_12
Genes (532): ABT1, ADAM8, ADNP, ADNP2, AFF4, AHR, AMH, ANXA3, APEX1, ARID5A, ARID5B, ARRB1, ARRB2, ASCL2, ASPSCR1, ATF1, ATF2, ATF6, ATF7IP, ATOH8, BACH2, BARHL1, BARHL2, BARX1, BAZ1B, BAZ2A, BBX, BCL3, BCL6, BCOR, BHLHA9, BHLHE40, BHLHE41, BMPR1A, BPTF, BRD3, BRF1, BSX, BTAF1, BTG2, CAMK1D, CARD11, CASZ1, CBFA2T3, CBL, CCND1, CCND2, CCND3, CD19, CDCA7L, CDK5, CDK9, CDYL, CEBPB, CERS2, CERS4, CFLAR, CHD4, CIITA, CITED2, CNOT7, CREB5, CREBBP, CREM, CRTC1, CRTC2, CRY1, CSRNP1, CTCF, CTDP1, CTNNBIP1, CUX1, DBP, DDX3X, DEAF1, DIDO1, DLX1, DLX2, DLX3, DLX4, DMRT2, DPF1, DYRK2, E2F2, E2F3, E2F5, EBF1, EEF1A1, EGR1, EGR3, EGR4, ELF2, ELF4, ELK3, ELK4, ELOA, ELOB, EMX1, ENO1, EOMES, EP300, EPAS1, ETS1, ETS2, ETV2, ETV3L, ETV5, ETV6, EVX1, EVX2, EZH2, FOS, FOSB, FOSL2, FOXC1, FOXD1, FOXD2, FOXD3, FOXD4, FOXF1, FOXF2, FOXJ1, FOXJ2, FOXK2, FOXL2, FOXN3, FOXO1, FOXO3, FOXO6, FOXP1, FOXP2, FOXP4, GABPB1, GATA2, GATA3, GATA4, GATAD2A, GLI1, GPBP1, GRHL1, GTF2A1, GTF2E2, GTF2H1, GTF2H5, GTF2I, GTF2IRD1, HAND1, HBP1, HCFC1, HDAC7, HES1, HES4, HES5, HES6, HEY1, HEY2, HHEX, HIC1, HIF1A, HIPK2, HIVEP1, HIVEP2, HIVEP3, HMGA1, HMGB1, HMOX1, HMX2, HNF1B, HNRNPK, HOXA1, HOXA11, HOXA7, HOXB2, HOXB4, HOXB7, HOXC4, HOXD8, HRAS, HTT, ICAM1, ID2, ID3, IKBKB, IKZF1, IL1B, IL6, IRAK3, IRF1, IRF2, IRF4, IRF5, IRF7, IRF8, IRX5, ISL2, JAZF1, JMY, JUN, JUNB, JUND, JUP, KAT2B, KAT5, KAT6A, KAT6B, KDM3A, KDM5B, KIRREL1, KLF10, KLF11, KLF12, KLF13, KLF14, KLF16, KLF2, KLF3, KLF4, KLF6, KLF7, KLF9, KRAS, LBX1, LCOR, LDB1, LHX1, LHX2, LHX4, LHX9, LITAF, LMO4, LMX1B, LRP8, MAF, MAFA, MAFF, MAFG, MAFK, MAMSTR, MAPK11, MAPK7, MAPK9, MAX, MAZ, MECOM, MED13, MED24, MEF2A, MEF2C, MNT, MNX1, MORF4L2, MRPL36, MRTFA, MSL3, MSX1, MTDH, MTPN, MXI1, MYB, MYC, MZF1, NAB1, NAB2, NCOA6, NEUROD2, NEUROG2, NF1, NFAM1, NFAT5, NFATC1, NFATC2, NFATC3, NFATC4, NFE2L3, NFIA, NFIC, NFIL3, NFIX, NFKB1, NFKB2, NFKBIA, NFKBID, NFKBIE, NFKBIZ, NFYA, NFYC, NKX2-2, NKX2-3, NKX2-4, NKX3-2, NKX6-3, NOTCH2, NPM1, NR1H2, NR2C1, NR2C2, NR2E1, NR2F1, NR2F6, NR3C1, NR3C2, NR4A1, NR4A2, NR4A3, NR6A1, OLIG3, ONECUT1, ONECUT2, ONECUT3, ORAI1, ORC6, OSR1, OTP, OTULIN, OTX1, PARD6A, PARP10, PATZ1, PAX3, PAX5, PCGF2, PDX1, PER1, PHF1, PHF20, PHTF1, PIM1, PKD1, PKNOX1, PLAGL1, POGZ, POLR1G, POLR2B, POU2F1, POU2F2, POU3F2, POU3F3, POU4F1, PPARA, PPARGC1B, PRCC, PRDM1, PRDM14, PRDM2, PRKCB, PRKCD, PRKCE, PRKCZ, PRKD2, PRNP, PSMA7, PTCH1, PURA, PUS1, RARA, RASSF1, RB1, RBCK1, RBL2, RBPJ, RCOR1, RCOR2, RELA, RELB, RELT, REST, RFX1, RFX3, RGCC, RIPK4, RNF19A, RPS6KA1, RPS6KA4, RREB1, RUNX3, RXRA, SATB2, SCARF1, SCRT1, SCRT2, SDCBP, SETD6, SHOX2, SIAH1, SIK1, SIN3A, SIRT6, SIX3, SIX4, SIX5, SKOR1, SLC2A4RG, SMAD2, SMAD3, SMAD6, SMAD7, SMARCA5, SMARCB1, SMO, SNAI3, SNAPC2, SORT1, SOST, SOX12, SOX4, SP1, SP110, SP3, SP4, SP8, SPEN, SPIB, SPOP, SPOPL, SRCAP, SREBF1, SREBF2, SRF, STAT5A, STAT5B, STK4, SUB1, SUPT3H, TACC1, TADA2A, TAF10, TAF12, TAF4, TAF6L, TBK1, TBL1X, TBPL1, TBR1, TBX2, TBX20, TCF20, TCF25, TCF3, TCF4, TCF7L2, TEAD2, TEAD3, TEF, TFAP4, TFEB, TGFB1, TGIF1, TLE1, TLE4, TLX2, TNFAIP3, TNIP2, TP73, TRADD, TRAF1, TRAF2, TRAF3, TRIB1, TRIB2, TRIM13, TRIM14, TRIM22, TRIM31, TRIM38, TRIM52, TRIM62, TRIM8, TRPS1, TSC22D2, TSC22D3, TSC22D4, TSHZ1, TUT4, UBB, UBC, UBE2I, UBE2V1, UBR5, UBTF, UNCX, URI1, USF1, USF2, USP7, VAV1, VEGFA, VEZF1, VSX2, WNT1, YBX1, YEATS4, YWHAZ, YY1, ZBTB25, ZC3H12A, ZEB1, ZEB2, ZFAT, ZFP36L1, ZFP36L2, ZFPM1, ZHX2, ZIC2, ZKSCAN3, ZMYM2, ZMYND8, ZNF140, ZNF165, ZNF2, ZNF217, ZNF225, ZNF263, ZNF267, ZNF274, ZNF311, ZNF367, ZNF384, ZNF391, ZNF394, ZNF397, ZNF438, ZNF446, ZNF467, ZNF496, ZNF518B, ZNF630, ZNF639, ZNF665, ZNF668, ZNF750, ZNF789, ZNF83

Column: 12864_2016_3077_MOESM2_ESM.xlsx-Sheet_S5-Unnamed_13
Genes (711): AATF, ABT1, ADAM8, ADNP, ADNP2, AFF1, AHCTF1, AHRR, AIM2, AKNA, AKT1, ALX1, ANKRD42, APBB1, APBB2, APEX1, ARHGEF2, ARID3A, ARID4A, ARID5A, ARID5B, ARRB1, ARRB2, ARX, ASCL2, ASH1L, ASPSCR1, ATF1, ATF3, ATF7IP, BACH1, BACH2, BARHL1, BARHL2, BARX1, BATF3, BAZ1B, BAZ2A, BBX, BCL10, BCL11B, BCL2L1, BCL3, BCL6, BCOR, BEX1, BHLHA9, BHLHE22, BHLHE40, BHLHE41, BMAL1, BPTF, BRD3, BRF1, BSX, BTG2, CAMK1D, CARD11, CASZ1, CBFA2T3, CBFB, CBL, CC2D1B, CCNA1, CCND1, CCND2, CCND3, CD19, CD34, CD40, CDCA7L, CDK5, CDK9, CDYL, CEBPB, CEBPD, CERS2, CERS4, CFLAR, CHD4, CIITA, CLU, CMIP, CMKLR1, CNOT7, COMMD7, CREB3, CREB3L1, CREB3L2, CREB3L4, CREB5, CREBBP, CREBRF, CREM, CRY1, CSRNP1, CTBP1, CTCF, CTDP1, CTNNBIP1, CUX1, CUX2, CYLD, DAB2IP, DACH1, DACT1, DAP, DBP, DDX3X, DEAF1, DIDO1, DLX1, DLX2, DLX4, DLX6, DMBX1, DMRT2, DMRTA2, DPF1, DRGX, DYNC2I1, E2F1, E2F2, E2F3, E2F5, EBF2, EBF3, EBF4, EEF1A1, EGR1, EGR3, EHF, ELF2, ELF4, ELK3, ELK4, EMX2, EN1, EN2, ENO1, ENY2, ERC1, ERG, ESRRA, ETHE1, ETS1, ETS2, ETV1, ETV2, ETV3, ETV6, EVX1, EVX2, EYA3, EZH2, FLNA, FOS, FOSB, FOSL2, FOXB1, FOXB2, FOXC1, FOXD1, FOXD2, FOXD3, FOXD4, FOXF1, FOXG1, FOXI2, FOXJ1, FOXJ2, FOXJ3, FOXK2, FOXL1, FOXL2, FOXN2, FOXN3, FOXO1, FOXO3, FOXO6, FOXP1, FOXP2, FOXP4, GABPB1, GAS7, GATA2, GATA3, GATA6, GATAD2A, GBX2, GCM2, GFI1, GFI1B, GLI1, GLI3, GLI4, GLIS2, GLIS3, GPBP1, GPBP1L1, GSK3B, GSX2, GTF2A1, GTF2B, GTF2H1, GTF2H5, GTF2I, GTF3A, HAND2, HBP1, HCFC1, HDAC7, HDAC9, HES1, HES3, HES4, HES6, HEY1, HHEX, HIC1, HIF1A, HIPK2, HIVEP2, HLF, HLX, HMGA1, HMGA2, HMGB1, HMOX1, HMX1, HMX2, HNF1B, HNF4A, HNRNPD, HOXA1, HOXA13, HOXA7, HOXB1, HOXB2, HOXB5, HOXB7, HOXC10, HOXC13, HOXC4, HOXD8, HRAS, HSF1, HTT, ICAM1, ID1, ID2, ID3, IKBKB, IKZF1, IL16, IL1B, IL6, IRAK2, IRAK3, IRF1, IRF2, IRF5, IRF7, IRF8, IRX2, IRX3, IRX4, IRX5, ISL2, ITCH, IWS1, JDP2, JUN, JUNB, JUND, JUP, KAT2B, KAT5, KAT6A, KAT6B, KAT8, KCTD15, KDM3A, KDM5B, KLF1, KLF10, KLF11, KLF12, KLF13, KLF16, KLF2, KLF3, KLF4, KLF6, KLF7, KLF9, KRAS, LBX1, LBX2, LCOR, LDB1, LEF1, LHX4, LHX9, LITAF, LMO2, LMO4, LMX1B, LRP8, LZTR1, LZTS1, MACROH2A1, MAF, MAFA, MAFF, MAFG, MAFK, MALT1, MAMSTR, MAP3K10, MAPK11, MAPK7, MAPK8, MAPK9, MAVS, MAX, MAZ, MBD1, MBTPS1, MECOM, MED13, MED24, MEF2C, MEF2D, MEIS1, MEIS2, MEIS3, METTL21A, MLX, MNT, MNX1, MORF4L2, MRPL36, MRTFA, MSX1, MTA1, MTA2, MTDH, MTF2, MTPN, MXI1, MYB, MYBBP1A, MYC, MYCN, MYNN, MYPOP, MYT1L, MZF1, NAA15, NAB1, NAB2, NACC2, NCOA6, NEUROD1, NEUROD2, NEUROG2, NF1, NFAM1, NFAT5, NFATC1, NFATC2, NFATC3, NFATC4, NFE2L3, NFIA, NFIC, NFIL3, NFIX, NFKB1, NFKB2, NFKBIA, NFKBID, NFKBIE, NFYA, NFYC, NKX1-1, NKX2-3, NKX2-4, NKX2-6, NKX3-2, NKX6-1, NKX6-3, NLK, NOC2L, NOD1, NOD2, NODAL, NOTCH1, NOTCH2, NR1D1, NR1H2, NR2C1, NR2C2, NR2F1, NR2F2, NR2F6, NR3C1, NR4A2, NR4A3, NR5A1, NR5A2, NR6A1, NRF1, NTRK1, OCA2, OLIG1, OLIG2, OLIG3, ONECUT1, ORAI1, OSR1, OTX1, PARD6A, PARP1, PARP10, PATZ1, PAX2, PAX3, PAX5, PAX6, PBX3, PDGFC, PEG3, PER1, PHB1, PHC2, PHF20, PHTF1, PIAS1, PIM1, PITX2, PKD2, PKNOX1, PLAGL1, PMF1, POGZ, POLR1G, POLR2B, POU2F1, POU2F2, POU3F1, POU3F2, POU3F3, POU3F4, POU4F1, POU4F3, POU5F2, POU6F1, PPARD, PPARGC1B, PPP1R13L, PRCC, PRDM1, PRDM14, PRDM16, PRDM2, PRKCB, PRKCD, PRKCE, PRKCQ, PRKCZ, PRKD2, PRMT2, PRNP, PROP1, PSIP1, PSMA6, PSMA7, PTCH1, PTHLH, PTTG1, PTTG1IP, PYDC1, RARA, RARG, RBFOX2, RBPJ, RCOR1, RCOR2, REL, RELA, RELT, RERE, REST, RFX1, RFX3, RFXAP, RIPK2, RIPK4, RNF19A, RNF4, RORC, RPS3, RPS6KA1, RPS6KA4, RPS6KA5, RPTOR, RREB1, RUNX3, RXRA, SALL4, SATB2, SCAND1, SCARF1, SCMH1, SCRT1, SEBOX, SETD6, SHH, SIAH1, SIK1, SIM1, SIM2, SIN3A, SIRT6, SIX3, SIX5, SKOR1, SLC2A4RG, SMAD2, SMAD3, SMAD6, SMAD7, SMARCA4, SMARCA5, SMO, SNAI1, SNAI2, SNAI3, SNAPC2, SOST, SOX1, SOX12, SOX2, SOX21, SOX4, SOX6, SOX9, SP1, SP100, SP3, SP4, SP7, SP8, SPEN, SRCAP, SREBF1, SREBF2, SRF, STAT3, STAT4, STAT5A, STAT5B, STK4, SUB1, SUPT3H, TAB2, TACC1, TAF10, TAF1B, TAF6L, TAL1, TARDBP, TBK1, TBL1X, TBPL1, TBR1, TBX15, TBX18, TBX20, TBX21, TBX3, TBX4, TCEAL1, TCF12, TCF15, TCF20, TCF21, TCF25, TCF3, TCF4, TCF7, TCF7L2, TCFL5, TEAD3, TEF, TFAP2A, TFAP4, TFB1M, TFEB, TGIF1, THRB, TICAM1, TLE1, TLE4, TLR4, TLR9, TLX1, TLX3, TNFAIP3, TNFRSF11A, TNFRSF4, TNFSF18, TNFSF4, TRADD, TRAF1, TRAF2, TRAF3, TRAF5, TRAF6, TRERF1, TRIB1, TRIM22, TRIM25, TRIM27, TRIM31, TRIM38, TRIM62, TRIM8, TRPS1, TSC22D1, TSC22D2, TSC22D4, TSHZ1, TSHZ3, TUT4, TWIST1, UBB, UBC, UBE2I, UBE2V1, UBR5, UBTF, UNCX, USF1, USF2, VAV1, VEGFA, VENTX, VEZF1, WFS1, WNT1, WT1, XBP1, YBX1, YEATS4, YWHAZ, YY1, ZBTB16, ZBTB25, ZBTB48, ZC3H12A, ZEB1, ZEB2, ZFAT, ZFHX3, ZFHX4, ZFP36L1, ZFP36L2, ZFPM1, ZFPM2, ZHX2, ZIC1, ZIC2, ZIC5, ZKSCAN2, ZMYM2, ZMYND8, ZNF19, ZNF217, ZNF223, ZNF263, ZNF274, ZNF280B, ZNF292, ZNF302, ZNF311, ZNF367, ZNF384, ZNF394, ZNF423, ZNF436, ZNF438, ZNF445, ZNF496, ZNF500, ZNF518B, ZNF521, ZNF571, ZNF623, ZNF630, ZNF639, ZNF711, ZNF789, ZNF808, ZNF83, ZSCAN10, ZSCAN2, ZSCAN30, ZXDC
